Paper: PMC9379362
Source: Rummagene, which extracts columns of genes from supplementary tables. Genes are given as human symbols even where the study used another organism, and not in the table's order.

Column: can-22-0554_supplementary_data_suppst1-st9.xlsx-Supplementary_Table_4-Unnamed_5
Caption: Click here for additional data file
Genes (61): LRRTM1, EGFR, SEMA6C, KIT, RET, FGFR3, STK11, MKRN3, CHRM2, C6orf118, NF2, RB1, LRRTM4, PDZRN3, MET, CLDN11, SOX2, ZFY, ERBB4, KRAS, HTR1A, TUBA3C, KEAP1, LRFN5, COL22A1, DCAF12L2, TNR, BCL2, PDGFRB, POM121L12, SLITRK1, CTNNA2, EPHA3, ERBB2, CDH12, HTR3E, HCN1, PDYN, TERT, NOTCH1, NAV3, NETO1, PTEN, HRAS, ZNF521, SETBP1, DCAF4L2, FGFR2, CUL3, GRM8, MAP2K2, BRAF, DCAF12L1, TNN, TP53, KCNJ3, FGFR1, ROS1, CDKN2A, NFE2L2, CTNNB1

Column: can-22-0554_supplementary_data_suppst1-st9.xlsx-Supplementary_Table_6-Unnamed_5
Caption: Click here for additional data file
Genes (59): C6orf118, CLDN11, CUL3, KCNJ3, LRRTM1, CHRM2, CTNNA2, DCAF12L2, ZFY, PTEN, FGFR3, PDZRN3, PDYN, NOTCH1, SOX2, POM121L12, MAP2K2, TNR, EGFR, TNN, CTNNB1, SEMA6C, TUBA3C, CDH12, COL22A1, KIT, PDGFRB, RB1, TP53, SLITRK1, BCL2, STK11, EPHA3, KRAS, HTR3E, HCN1, NAV3, RET, DCAF4L2, CDKN2A, NETO1, ZNF521, ERBB4, NFE2L2, BRAF, KEAP1, GRM8, LRRTM4, ROS1, DCAF12L1, MAP2K1, FGFR1, HRAS, SETBP1, HTR1A, TERT, MKRN3, ERBB2, FGFR2

Column: can-22-0554_supplementary_data_suppst1-st9.xlsx-Supplementary_Table_8-Gene
Caption: Click here for additional data file
Genes (109): NCAM1, C9, FAM135B, EGFR, KCND2, ABL1, LRRTM4, PDGFRB, MYCL, CDH18, RYR2, EPHA3, ASB18, KCNT2, DCAF12L2, POM121L12, HCN1, CNTNAP5, GRIN2A, GPR158, CHEK2, ZAN, SLC12A7, ZNF423, NPAP1, TNN, CDH10, GABRA2, PAK5, ZIC1, ERICH3, COL22A1, MAP2K1, ERBB4, CUL3, XIRP2, SLITRK3, CDH9, RB1, SLIT3, ZNF804A, KLHL1, ADAMTS12, PIK3CA, TP53, ZNF521, ZFHX4, FGFR2, KRAS, KIF2B, PDHA2, NT5C1A, PAPPA2, KCNA4, KCNJ3, CSMD3, NFE2L2, PCDH10, ERBB2, SLITRK2, BRINP3, CTNNA2, ADGRG4, ZIC4, VSTM2A, ALK, RIT2, RET, FGD1, DCAF4L2, PDYN, PDGFRA, TRIM58, DDR2, CHRM2, FAT3, NLRP3, LRP1B, CTNNB1, FBXW7, STK11, GRIK3, KIT, SLC45A2, MKRN3, MAPK1, ZNF831, TLR4, DCAF12L1, FGF3, PLPPR4, APOB, LRFN5, TNR, CDH12, ZNF536, KEAP1, TSHZ3, TGFBR3, GRM8, SLC8A1, SLITRK1, ABR, LRRC4C, ZNF804B, ROS1, CDKN2A, HTR1A, ASXL3
